Paper: PMC2533412
Gene lists read by software from the paper's tables and supplementary files (Rummagene). Names were converted to human gene symbols, whatever the organism studied; row order is not kept.

Column: JLR49102089.nxml--Unnamed_0
Caption: are affected at the mRNA level after DHA treatment in SW620 cells (Fig. 1and **Table 1**)  Functional categories of differentially expressed transcripts affected in SW620 cells treated with docosahexaenoic acid (DHA) (70 μM) at time points indicatedGene SymbolER Stress ResponseATF3ATF4ATF6EIF2S1GADD34NRF2PERKVCPXBP1Chaperones/Protein Folding/UPR ResponseDNAJB1HMOX1HSPA1A/BHSPA1BHSP47Ubiquitine/ProteasomePSMD1/RPN2SQSTM1Ca2+ HomeostasisCAMLGCAPN2CAPN7IP3R1IP3R3Antioxidants/Oxidative StressCATGCLCGCLMSOD1TXNRD1Cell Cycle/ApoptosisBAG3CASP4CASP7CCND1TRIB3Cholesterol Biosynthesis, Uptake, Metabolism, and TransportCAV1DHCR24DHCR7FDPSHMGCRLDLRLSSNPC1NPC2OSBPPMVKSREBP2TM7SF2VLDLR
Genes (42): ATF3, ATF4, ATF6, BAG3, CAMLG, CAPN2, CAPN7, CASP4, CASP7, CAT, CAV1, CCND1, DHCR24, DHCR7, DNAJB1, EIF2AK3, EIF2S1, FDPS, GCLC, GCLM, HMGCR, HMOX1, HSPA1B, ITPR1, ITPR3, LDLR, LSS, NPC1, NPC2, OSBP, PMVK, PPP1R15A, SERPINH1, SOD1, SQSTM1, SREBF2, TM7SF2, TRIB3, TXNRD1, VCP, VLDLR, XBP1
